Paper: PMC8931337
Gene lists read by software from the paper's tables and supplementary files (Rummagene). Names were converted to human gene symbols, whatever the organism studied; row order is not kept.

Column: Table2.XLSX-Sheet1-Supplementary_Table_S2_The_results_of_differential_analysis_of_AS
Caption: Click here for additional data file
Genes (1034): ABCA2, ABCB7, ABCB8, ABCB9, ABI2, ABLIM2, ABR, ACAA1, ACADVL, ACBD4, ACOT8, ACSBG1, ACTA2, ACVRL1, ADAM15, ADAMTS13, ADCK5, ADCY1, ADGRL3, ADPRM, AEBP2, AFDN, AFMID, AGAP2, AGTRAP, AHCYL1, AHI1, AHRR, AIRIM, AKAP7, AKT1S1, ALDOA, ALS2CL, ANAPC15, ANGEL1, ANGEL2, ANK2, ANKLE2, ANKRD10, ANKRD18A, ANKRD29, ANKRD49, ANKRD54, ANKRD6, ANKS1B, ANKS3, AP1G1, AP1S2, APBB3, APIP, APOC1, APP, ARB2A, ARHGAP21, ARHGAP32, ARHGAP6, ARHGEF1, ARHGEF2, ARHGEF39, ARHGEF7, ARIH2, ARK2C, ARL16, ARL17A, ARL6, ARMC10, ARMC8, ARMCX6, ARPC4, ARPC4-TTLL3, ARPP19, ARPP21, ARVCF, ASB16, ASH1L, ASIC3, ASPM, ATAD2, ATG12, ATG13, ATG16L1, ATG16L2, ATL2, ATL3, ATOSB, ATOX1, ATP10D, ATP2B4, ATP2C1, ATP5F1E, ATP5MF, ATP5PF, ATP6V0E2, ATXN2L, ATXN7, ATXN7L2, AZI2, B3GALNT1, B3GNT5, B4GALT2, B9D1, BAALC, BABAM1, BAIAP2, BAK1, BBIP1, BCAR1, BCAS1, BCAS3, BCAS4, BCL11A, BCS1L, BEND7, BEST1, BICD1, BID, BIN1, BMP1, BMP2K, BMP8B, BNC2, BRCA1, BRPF1, C19orf25, C1QTNF1, C1orf122, C3orf18, CABIN1, CACNB3, CADM1, CADM3, CALD1, CALM1, CAPZB, CARD8, CASP7, CASZ1, CBARP, CCDC116, CCDC121, CCDC136, CCDC14, CCDC141, CCDC148, CCDC180, CCDC57, CCDC74B, CCDC90B, CCDC92, CCNDBP1, CCNL1, CCNT2, CD200, CD36, CD9, CDC14B, CDH23, CDH8, CDIP1, CDIPT, CDK10, CDK16, CDK2, CDKL3, CEBPG, CELF1, CELF2, CELF3, CELF6, CENPK, CENPT, CEP170, CEP295, CEP57, CEP70, CEP76, CEP85, CFAP119, CFAP276, CFAP43, CFAP68, CFL1, CGREF1, CHL1, CHTOP, CIMIP6, CIRBP, CITED1, CKLF, CLASP1, CLASP2, CLASRP, CLBA1, CLCC1, CLDN5, CLDND1, CLK3, CLK4, CLNS1A, CLSTN1, CMC2, CMKLR1, CNEP1R1, CNOT8, CNR1, CNTNAP3, CNTNAP3B, COLGALT2, COPS7A, COPS7B, COQ8B, CPEB1, CPNE1, CPSF4, CREBZF, CRELD2, CREM, CRTAC1, CRYAB, CSNK1D, CSNK1G1, CSNK1G3, CSNK2A1, CSTPP1, CTBP1, CTDSPL, CTNND1, CTPS2, CTTN, CUL2, CUL4A, CUZD1, CYB5R5, CYBC1, CYGB, CYLD, CYREN, CYRIB, CYTH1, CYYR1, D2HGDH, DAG1, DBNDD2, DCAF11, DCAF6, DCTN1, DCTN3, DCUN1D2, DDT, DDX17, DEDD2, DEF8, DENND1B, DENND4C, DEPDC5, DERL3, DGLUCY, DHRS4L2, DIPK1B, DIS3L, DIXDC1, DKK3, DLG1, DLG3, DLGAP1, DMD, DMTN, DNAAF5, DNAH9, DNAJC14, DNAJC19, DNASE1, DNASE1L1, DNM1L, DOCK4, DOCK9, DPEP2, DPP8, DPY19L3, DRAM2, DUS4L, DVL1, DYRK2, ECHDC2, EEF1AKMT3, EGR3, EIF1AD, EIF4E2, EIF4G1, ELMO1, ELMOD3, ELP2, EMC9, EML2, EML3, EML4, EMP2, ENOSF1, ENTPD6, ENTREP3, EOLA1, EPB41L2, EPOR, ERG, ERGIC3, EVL, EXOC7, EXOG, EXOSC10, EXOSC9, EXTL3, EZH2, EZR, FAAP100, FAH, FAIM, FAM107B, FAM110A, FAM111A, FAM120B, FAM13B, FAM156A, FAM156B, FAM193B, FAM221A, FAM228B, FAM47E-STBD1, FAN1, FASTKD2, FAU, FBH1, FBXW11, FCAR, FCGRT, FDPS, FGF14, FHIP2B, FIP1L1, FKBP1B, FLAD1, FLNA, FLT3LG, FMNL1, FNBP1, FNDC3A, FNDC3B, FOXN3, FOXP1, FRMD4A, FUZ, FXYD2, GABPA, GAD1, GALNT10, GALNT16, GAS6, GAS7, GASK1B, GATD1, GCAT, GCFC2, GDI1, GINS3, GIT2, GK5, GLT8D1, GMEB1, GNAS, GNB1L, GNB2, GNG5, GOLGA3, GOLGA4, GOLGA7, GOLT1B, GPAT2, GPD2, GPR108, GRAMD1A, GRIK2, GRTP1, GTF2IRD1, GTPBP3, HAGH, HAPLN3, HAUS1, HAUS3, HCAR1, HDAC8, HDGF, HERPUD2, HIPK3, HIRA, HM13, HMGN1, HNRNPA2B1, HNRNPLL, HOMER3, HOOK2, HOPX, HSD11B1L, HSF4, HVCN1, ICA1L, IDUA, IFNAR1, IFT80, IFT88, IFTAP, IGBP1, IGF2, IL11RA, IMMP2L, INCENP, ING1, INO80C, INO80E, INPP5F, INPP5K, INTS11, INTS14, INTU, IP6K2, IRAK4, IRF3, IRF7, ISLR, ISOC2, IST1, ITGA6, ITGB3, JADE1, JKAMP, KALRN, KANSL3, KAT5, KAZN, KBTBD4, KCNAB2, KCNH2, KCNQ2, KCTD17, KCTD18, KDM4C, KHDC1, KHK, KIAA0825, KIAA0930, KIAA1191, KIF13B, KIF21A, KIF21B, KIF27, KIF2A, KIF3A, KIF4A, KLC1, KLC2, KLC4, KLHL23, KRABD4, KRABD5, KRIT1, LAS1L, LAT2, LCA5, LDB2, LEMD2, LETMD1, LGALS3BP, LIG4, LIMCH1, LMAN2L, LMF1, LMNA, LOXL3, LRP8, LRRC49, LRRC4C, LRRC75B, LRRD1, LRRFIP2, LRRN3, LTBP4, LTO1, LUC7L, MACF1, MADD, MAGI1, MAGI2, MALT1, MAP4K4, MAPK12, MARF1, MASP1, MATCAP1, MATCAP2, MAX, MCF2L, MCF2L2, MCM8, MDH1B, ME3, MEAF6, MECOM, MED22, MEF2B, MEF2C, METTL23, METTL25B, METTL8, MGAT4B, MIA2, MICAL2, MKRN3, MORN1, MPDZ, MPP2, MPPE1, MPV17, MPV17L, MRC2, MRNIP, MRPL23, MRPL35, MRPL48, MRPL52, MRPL55, MRPS28, MS4A7, MSRA, MTFR1L, MTMR14, MTMR3, MTSS1, MUC20, MUTYH, MX1, MXI1, MXRA7, MXRA8, MYL5, MYO1B, MYO5A, NAA35, NAA38, NAA40, NAB1, NADSYN1, NAE1, NAIP, NAP1L1, NAPB, NAPRT, NAT9, NAV2, NBPF11, NBPF15, NCALD, NDUFS7, NDUFS8, NEDD4, NEDD4L, NEIL2, NEK5, NELL2, NEO1, NETO1, NFASC, NFATC1, NFKB1, NFRKB, NHSL1, NIPA1, NIPA2, NMRAL1, NOL4, NOXRED1, NPAS1, NPIPA8, NPIPB4, NPIPB5, NPIPB6, NPPA, NR1H3, NR2F2, NRCAM, NREP, NRG2, NSD1, NSUN5, NT5C3A, NTAN1, NTM, NUDT16L1, NUDT18, NUDT2, NUP62, NUTM2E, OARD1, OAS1, OAZ1, OCEL1, OCIAD1, OFD1, OGFOD2, OGG1, OPTN, ORC4, OS9, OSBPL6, OSBPL9, OSGIN2, OXLD1, PAAF1, PABIR2, PABIR3, PACRGL, PACS2, PAQR6, PARP2, PARP6, PBRM1, PBX1, PC, PCDH1, PCDH11X, PCDHA13, PCNX1, PCNX2, PCTP, PDCD6IP, PDE9A, PDZD7, PDZRN3, PELI3, PEX13, PEX26, PFDN5, PFKP, PGAP2, PGRMC2, PHACTR3, PHKB, PHLDB1, PHYHD1, PI4K2B, PI4KB, PIAS3, PIDD1, PIGG, PIGP, PIGQ, PISD, PKM, PLA2R1, PLAGL1, PLB1, PLCD1, PLD3, PLEC, PLEKHB2, PLEKHG2, PLOD2, PLPPR4, PLSCR4, PML, PMM2, PMPCB, POLDIP3, POLG, POLM, POLR2H, POLR2M, PPFIA1, PPFIA3, PPFIBP1, PPHLN1, PPIA, PPIL2, PPIL3, PPP2R2B, PPP4C, PPP4R3A, PPP4R3B, PPP6R3, PRELID3A, PREPL, PRKACB, PRKAG2, PRKAR1A, PRKCSH, PRPF39, PRPSAP2, PRRC2C, PRRT2, PSIP1, PSMB5, PSRC1, PTCD1, PTCH1, PTCHD4, PTK2, PTK2B, PTPA, PTPRM, PUS7L, QKI, QTGAL, R3HDM2, RAB3GAP1, RAB6A, RABGEF1, RABL2B, RAD23A, RAD54B, RAET1E, RANBP3, RAPGEF4, RBBP8, RBM6, RBMS1, RCAN2, RDH13, REPIN1, RGL1, RGMA, RGS12, RHBDL3, RHEB, RHOC, RMP64, RNASE1, RNF130, RNF145, RNF150, RNF167, RNF181, RNF24, RNF38, RNF6, RNH1, RNLS, ROBO2, RPAIN, RPGR, RPL13, RPLP0, RPS15, RPS15A, RPS20, RPS24, RPS6KA1, RPS6KA3, RPUSD1, RSPH14, RTEL1, RTL10, RTN1, RTN3, RUFY1, RUFY2, RUSC1, RUSC2, RWDD2A, SAAL1, SAMD15, SAXO2, SBF1, SCAP, SCFD1, SCIMP, SCMH1, SCP2, SEC11A, SEMA4F, SEMA6D, SENP7, SERGEF, SERPINE3, SESN1, SETD5, SFR1, SGK2, SGSM3, SH2B1, SH3BP2, SH3GLB2, SH3YL1, SHF, SHROOM1, SIRT2, SLC11A2, SLC14A1, SLC14A2, SLC16A3, SLC23A3, SLC25A10, SLC25A22, SLC25A29, SLC25A40, SLC25A45, SLC2A11, SLC35E2B, SLC35G2, SLC39A13, SLC45A4, SLC4A7, SLC52A2, SLC52A3, SLC66A3, SLC6A13, SLC9B1, SMARCA2, SMARCD3, SMN1, SNAP25, SNPH, SNRPN, SNX20, SNX27, SOCS2, SPATA2, SPEG, SPOP, SPRY1, SQOR, SRPK2, SRSF11, SRSF5, SRSF7, SSX2IP, ST3GAL6, ST7, STAG3, STAMBPL1, STARD10, STEAP4, STK32C, STN1, STX16, STXBP4, SUGCT, SULT1A3, SULT1A4, SUMO1, SUN1, SUN2, SUOX, SUPT7L, SYBU, SYMPK, SYT5, TAB2, TAB3, TAF1D, TANGO2, TAOK3, TBC1D1, TBX18, TBX6, TCF20, TCF7L2, TCIRG1, TEAD2, TECPR1, TEDC2, TESMIN, TEX264, TEX9, TFDP1, TFDP2, THAP4, THBS3, THNSL2, TIMM17B, TIMM23B, TK2, TMCC1, TMEM108, TMEM126B, TMEM150A, TMEM170A, TMEM175, TMEM205, TMEM245, TMEM25, TMEM263, TMEM45A, TMUB2, TMX2, TNFRSF10C, TNKS, TNPO2, TNRC6A, TOM1L1, TOP1MT, TOP6BL, TOR2A, TP53I11, TPD52L1, TPM1, TPM2, TRAF3IP2, TRAK1, TRAPPC2, TRAPPC2L, TREX1, TRIM36, TRIM46, TRIM5, TRIM7, TRIM9, TRIO, TRMT13, TRPM4, TRPM6, TRPM8, TRPT1, TSFM, TSGA10, TSHR, TSNARE1, TSPAN14, TTC14, TTC21A, TTC23, TTC31, TTC39C, TTLL3, TTLL7, TUBA1C, TVP23A, UBA5, UBALD1, UBE2D4, UBE2I, UBE2N, UBE3A, UBXN11, UIMC1, UNC13B, UQCC1, UQCRQ, USP15, USP19, USP45, VAV2, VEPH1, VPS26C, VPS72, VWA3B, WASHC3, WDR33, WDR4, WIPF1, WNK1, WRAP53, WWP2, XAF1, XRCC6, XRRA1, YAF2, YDJC, YIPF3, YTHDF1, YWHAE, ZBTB45, ZC4H2, ZCCHC8, ZCWPW1, ZDHHC11, ZDHHC16, ZEB1, ZFHX3, ZFP90, ZFTRAF1, ZGRF1, ZKSCAN7, ZMYM2, ZNF10, ZNF124, ZNF138, ZNF143, ZNF154, ZNF160, ZNF177, ZNF200, ZNF223, ZNF229, ZNF23, ZNF248, ZNF257, ZNF264, ZNF266, ZNF268, ZNF283, ZNF286A, ZNF300, ZNF346, ZNF398, ZNF415, ZNF419, ZNF43, ZNF436, ZNF462, ZNF506, ZNF521, ZNF524, ZNF532, ZNF558, ZNF559, ZNF566, ZNF581, ZNF587, ZNF610, ZNF626, ZNF664, ZNF677, ZNF691, ZNF700, ZNF706, ZNF707, ZNF763, ZNF783, ZNF786, ZNF821, ZNF83, ZNF836, ZNF880, ZNG1F, ZSCAN21, ZSWIM7, ZXDC

Column: Table5.XLSX-Sheet1-Unnamed_1
Caption: Click here for additional data file
Genes (229): ABCA2, ACADVL, ACOT8, ACSBG1, ACTA2, ACVRL1, ADAM15, ADGRL3, AFDN, AHCYL1, AHRR, ANKLE2, ANKRD10, ANKRD18A, ANKRD29, ANKS1B, APBB3, ARHGEF7, ARIH2, ARK2C, ARMC10, ARMC8, ASH1L, ATL2, ATP5F1E, ATP6V0E2, B3GNT5, BAIAP2, BEND7, BICD1, BID, BMP8B, C3orf18, CACNB3, CADM1, CADM3, CASP7, CASZ1, CCDC116, CCDC136, CCDC141, CD200, CDC14B, CDIP1, CEBPG, CELF2, CFAP43, CFL1, CLASP1, CLASRP, COPS7A, COQ8B, CPNE1, CPSF4, CREM, CRTAC1, CTPS2, DCTN1, DCTN3, DEF8, DNAH9, DNAJC14, DNM1L, DOCK9, DPEP2, DYRK2, EGR3, ELMO1, EOLA1, EXTL3, EZR, FAH, FAM107B, FAM110A, FAM13B, FAM156B, FAM193B, FAM221A, FAM228B, FCAR, FDPS, FOXP1, GASK1B, GIT2, GLT8D1, GNAS, GPD2, GPR108, HAGH, HAUS1, HIRA, HM13, HSD11B1L, IFTAP, IL11RA, INTU, IRAK4, IRF7, ITGB3, KCNQ2, KCTD17, KIF3A, LAT2, LCA5, LEMD2, LIG4, LMAN2L, LMF1, LMNA, LOXL3, LRRC49, LRRC4C, LRRC75B, LRRN3, MAX, MEAF6, MECOM, MED22, MEF2B, MRNIP, MRPL35, MTMR3, MUC20, MX1, MXRA8, MYO5A, NAIP, NAT9, NAV2, NFRKB, NHSL1, NOL4, NOXRED1, NR1H3, NUP62, OAZ1, OCIAD1, OGFOD2, OGG1, PABIR2, PARP2, PBX1, PCDH1, PHKB, PI4KB, PIAS3, PLOD2, PLPPR4, PPIL2, PPP6R3, PRKAG2, PRPSAP2, PSRC1, PTCHD4, PTK2B, PTPRM, RAET1E, RBBP8, RCAN2, RGL1, RNF130, RNF167, RNF38, RNH1, RPAIN, RPLP0, RPS20, RPS24, RTL10, RUFY2, SCIMP, SGSM3, SLC39A13, SLC6A13, SLC9B1, SMARCA2, SPOP, SRSF7, ST3GAL6, STAMBPL1, STK32C, STN1, STXBP4, SUN1, SUN2, SUOX, SUPT7L, TBX6, TCF20, TECPR1, TEDC2, TEX9, TIMM17B, TMCC1, TMEM150A, TMEM245, TNFRSF10C, TOP6BL, TPD52L1, TPM2, TRAF3IP2, TSGA10, TSHR, TTC14, UBALD1, UBE2D4, UIMC1, UNC13B, WDR33, WIPF1, WNK1, ZCWPW1, ZDHHC11, ZDHHC16, ZFTRAF1, ZGRF1, ZNF10, ZNF124, ZNF138, ZNF229, ZNF300, ZNF524, ZNF566, ZNF581, ZNF707, ZNF763, ZNF783, ZNF786, ZNF836

Column: Table3.XLSX-Sheet1-Unnamed_6
Caption: Click here for additional data file
Genes (231): ABCA2, ACADVL, ACOT8, ACSBG1, ACTA2, ACVRL1, ADAM15, ADGRL3, AEBP2, AFDN, AHCYL1, AHRR, ANKLE2, ANKRD10, ANKRD18A, ANKRD29, ANKS1B, APBB3, ARHGEF7, ARIH2, ARK2C, ARMC10, ARMC8, ASH1L, ATL2, ATP5F1E, ATP6V0E2, B3GNT5, BAIAP2, BEND7, BICD1, BID, BMP8B, C3orf18, CACNB3, CADM1, CADM3, CASP7, CASZ1, CCDC116, CCDC136, CCDC141, CD200, CDC14B, CDIP1, CEBPG, CELF2, CFAP43, CFL1, CLASP1, CLASRP, COPS7A, COQ8B, CPNE1, CPSF4, CREM, CRTAC1, CTPS2, DCTN1, DCTN3, DEF8, DNAH9, DNAJC14, DNM1L, DOCK9, DPEP2, DYRK2, EGR3, ELMO1, EOLA1, EXTL3, EZR, FAH, FAM107B, FAM110A, FAM13B, FAM156B, FAM193B, FAM221A, FAM228B, FCAR, FDPS, FOXP1, GASK1B, GIT2, GLT8D1, GNAS, GPD2, GPR108, HAGH, HAUS1, HIRA, HM13, HSD11B1L, IFTAP, IL11RA, INTU, IRAK4, IRF7, ITGB3, KCNQ2, KCTD17, KIF27, KIF3A, LAT2, LCA5, LEMD2, LIG4, LMAN2L, LMF1, LMNA, LOXL3, LRRC49, LRRC4C, LRRC75B, LRRN3, MAX, MEAF6, MECOM, MED22, MEF2B, MRNIP, MRPL35, MTMR3, MUC20, MX1, MXRA8, MYO5A, NAIP, NAT9, NAV2, NFRKB, NHSL1, NOL4, NOXRED1, NR1H3, NUP62, OAZ1, OCIAD1, OGFOD2, OGG1, PABIR2, PARP2, PBX1, PCDH1, PHKB, PI4KB, PIAS3, PLOD2, PLPPR4, PPIL2, PPP6R3, PRKAG2, PRPSAP2, PSRC1, PTCHD4, PTK2B, PTPRM, RAET1E, RBBP8, RCAN2, RGL1, RNF130, RNF167, RNF38, RNH1, RPAIN, RPLP0, RPS20, RPS24, RTL10, RUFY2, SCIMP, SGSM3, SLC39A13, SLC6A13, SLC9B1, SMARCA2, SPOP, SRSF7, ST3GAL6, STAMBPL1, STK32C, STN1, STXBP4, SUN1, SUN2, SUOX, SUPT7L, TBX6, TCF20, TECPR1, TEDC2, TEX9, TIMM17B, TMCC1, TMEM150A, TMEM245, TNFRSF10C, TOP6BL, TPD52L1, TPM2, TRAF3IP2, TSGA10, TSHR, TTC14, UBALD1, UBE2D4, UIMC1, UNC13B, WDR33, WIPF1, WNK1, ZCWPW1, ZDHHC11, ZDHHC16, ZFTRAF1, ZGRF1, ZNF10, ZNF124, ZNF138, ZNF229, ZNF300, ZNF524, ZNF566, ZNF581, ZNF707, ZNF763, ZNF783, ZNF786, ZNF836
